Paper: PMC7610447
Source: Rummagene, which extracts columns of genes from supplementary tables. Genes are given as human symbols even where the study used another organism, and not in the table's order.

Column: EMS118440-supplement-Supplementary_tables.xlsx-Supplementary_Table_1-table
Caption: generate eight endogenously tagged, degradation-sensitive Mediator alleles in near-haploid human KBM7 cells (Fig. 1a, **Supplementary Table 1**)
Genes (10): CDK9 MED6 MED28 MED1 MED14 MED10 MED31 POLR2A MED26 MED12

Column: EMS118440-supplement-Supplementary_tables.xlsx-Supplementary_Table_2-table
Caption: generate eight endogenously tagged, degradation-sensitive Mediator alleles in near-haploid human KBM7 cells (Fig. 1a, **Supplementary Table 1**)
Genes (461): ZNF516 FAR2 PLEKHA2 LAS1L CITED2 KIF2C STING1 VAV1 BMF NOL4L SIGLEC12 DYNLT3 VSIG4 EMP3 MACROH2A1 RPTOR CAPZB IL17RB TBC1D2B SPTLC2 GSE1 IL1RAP CABIN1 NCOA4 B3GNT2 SYK TBL1X MACF1 CTSD ZC3H4 PAQR3 CSNK1D RAN FANCL SPN NT5DC4 PML POU2F1 PEX14 METTL18 CLEC16A CD164 AMN1 PIK3CD HLA-E TFRC TBL1XR1 RCBTB1 AHRR MIDEAS LSM3 INPP5D SLC16A3 CYB5B ANGPT1 IKZF2 MLC1 ARHGEF1 COMMD1 ADGRG1 GNA15 LTBR TTC7A TBC1D14 TSPOAP1 CTSH TEC SEMA4D SLC2A3 QTGAL OSTC ACTG1 DEPTOR FOXP1 GNPTAB PRDX5 RAMP1 SMAD2 MTMR12 CDKN1A BCL9L RREB1 ZNF217 PTMA BIK STK11 LSM4 TXNIP ABHD16B PAX5 CD69 SDCCAG8 TUSC1 SLC7A5 RAB21 ARRDC2 NFATC3 ST3GAL1 TMEM222 FHL3 UXS1 CHD7 PWWP2B TPST2 DENND4A FAM217B XBP1 CPOX MYO18A BCL3 PNRC2 ARID5B WWC3 ADGRE5 CRADD ZC3HAV1 PYCR3 VSIR FOXJ3 ARRB1 DOK1 SMIM30 PPP1CB AQR ARHGAP15 CEACAM21 PLXND1 SOX4 ST3GAL2 LMO2 MCTP2 CKLF-CMTM1 EVL POLR2E SEPTIN6 RUNX1 CAP1 PEAK3 GPC6 IRF5 FAM78A PGLS MOB3A ARHGAP25 SAMSN1 ERG ABHD17A TAPBPL TSPAN15 RHOH SIK3 TUBGCP2 ARHGEF2 TLE3 CHST11 LITAF SORBS3 INTS1 DOCK11 PLEKHO2 ZNF175 NDUFS2 BICRAL TAF8 TMSB4X WT1 TMEM201 PFDN4 TAL1 NCK2 SERPINB1 LCTL IKZF1 RAB11FIP1 BCOR SCARB1 ADCY7 HDAC5 DPYSL2 GALNT2 CD44 MSN HACE1 SLC23A1 PDK1 MATR3 TBC1D22A SSBP3 ZMIZ1 AMZ1 BRCA2 PRSS12 ZBED4 STK10 FKBP5 UBXN11 SLC5A3 FNDC3B TMEM65 RPN1 NEGR1 PRMT2IP IL4R GMNN BCKDHA SPTBN1 PRRC1 PDE7A MYB PDE4B IFITM3 DYRK1A RARA RBM17 MDFIC FOXN3 ABCC1 AUH H4C8 RCBTB2 KLHL33 PTMS LY86 ITGA4 ABCA9 SIPA1L3 LST1 SPI1 SUDS3 RESF1 PCBP1 FGF6 RPS14 GNAQ RELT ZFAT GCNT1 LIPC TSC22D3 CISH SLX4IP AHDC1 STAT3 RGL4 STK40 CASS4 ELF4 PTP4A2 LCP1 PIK3C2B ATF7IP PRKCB PCYT1A MMP25 RHOF CD8B2 ZXDC ATP6V1B2 AHNAK ARHGAP22 XXYLT1 STON2 NRROS SLC1A4 ZNF521 NCOR2 ADIPOR2 BCL11A MIDN SLC39A10 SERTAD2 TNFRSF1B ZEB2 SORL1 ACTN4 CUX1 AKNA PPCDC SUCNR1 ETV6 RAB8A JMJD1C ANKS1A GAB2 INPP5A INSIG1 SEMA7A HES1 CAB39 ITGA6 DGKZ TCF12 PTK2B LRRFIP1 IRF2BP2 STK17B LIF PSD3 PHF19 DENND3 ITLN1 RPL12 TNIP2 ELF1 PDE4D NKD2 SH2B3 TARBP1 SCYL1 PINX1 FBXL18 ZFP36L2 STK26 HOMER2 DAD1 ZNRF1 PEX12 NTMT1 ASH2L HDAC7 RAC2 FLI1 LAT2 FRMD8 PTPN7 TNFRSF10B ADGRA2 CXXC5 ATP2A3 CHD2 CAMK2G TRIP4 SATB1 CMTM7 RHEX MEF2C LAIR1 GFI1 DENND2D NSMCE1 VMP1 ANGPT2 ARSB DIAPH1 TOP1MT FCHSD2 APBB2 MAML3 ELMOD3 RIN3 STRBP MEX3B TPSAB1 RAB40AL VCPKMT CD34 SPRING1 ID2 ATXN10 RCSD1 UBALD2 CELF2 GDF15 PTPRC TLNRD1 CTSB CASP10 PXK LRP6 DCPS ATP8B4 SMAD6 NR3C1 DLX4 TOMM20 RELL1 CLEC2B MAGIX GPR174 TGIF1 CSMD3 RSAD2 PRPF6 GNAI2 IGF2BP3 ATN1 SSH2 FBRSL1 FTO TPM4 ZNF710 HACD4 PIK3CB RAP1GAP2 CYSLTR1 FNBP1 BAALC JARID2 DDIT4 MAPKAPK3 NFE2 SLC15A2 PHACTR1 PHF20L1 BCL2L1 LYN MTCH2 NDUFV2 NR5A2 DENND10 ARHGEF3 PPTC7 CBX4 PTTG1IP RNF24 ETS2 NBAS PDLIM1 MYC PIM1 VPS26C CHD4 MBP NT5C2 USP32 MYH9 PIEZO1 CNN3 MTCH1 HGF TOM1L2 TGFB1 UBOX5 ITGAL BPNT2 CYRIA SMYD3 RUNX3 BCL2 CKLF GRB2 LY6E PLCG2 KLF9 PLCH1 GLIPR1 POU3F3 MRPS6 ZBTB7B COMMD7 PHYKPL SLCO4A1 CAT TMBIM1 FAM91A1 PPP1R9B BHLHE40 KLF13 SWAP70 PRAG1 UBASH3B

Column: EMS118440-supplement-Supplementary_tables.xlsx-Supplementary_Table_2-Supplementary_Table_2
Caption: generate eight endogenously tagged, degradation-sensitive Mediator alleles in near-haploid human KBM7 cells (Fig. 1a, **Supplementary Table 1**)
Genes (463): PAQR3 SATB1 TMEM222 DGKZ ADIPOR2 NR5A2 SMIM30 CAT DIAPH1 TNIP2 FAR2 SWAP70 SCYL1 MYO18A LIF CAPZB TNFRSF10B TLNRD1 LYN MYC PLXND1 PINX1 KLHL33 SYK ADGRG1 RAN PTK2B PGLS LAS1L RAB21 PHACTR1 MTCH1 SSBP3 DOCK11 GALNT2 UBASH3B ABHD17A SORL1 DENND10 FTO CDKN1A RCBTB2 ITLN1 RELT CBX4 CMTM7 CNN3 PML AKNA STK17B ADGRE5 PRSS12 JARID2 RNF24 TBL1XR1 XBP1 TPM4 FAM91A1 LAIR1 CKLF-CMTM1 RIN3 SIK3 PSD3 TAPBPL ZXDC PEX12 NCK2 CD44 RARA RPN1 AHDC1 MBP PIK3CD HLA-E SERTAD2 ATN1 ERG MSN TSPOAP1 IRF5 METTL18 GNAQ TRIP4 CSNK1D ZNF175 NTMT1 CTSH SLX4IP PTMA ZFP36L2 PRAG1 SCARB1 ATF7IP PRRC1 PRPF6 VMP1 USP32 PAX5 COMMD1 CITED2 GFI1 PFDN4 SORBS3 POLR2E CAMK2G GNPTAB DCPS HACE1 PIM1 IL1RAP FHL3 TOP1MT LRP6 SOX4 TCF12 KLF9 SEMA7A ELF1 LTBR FNBP1 NT5DC4 ITGA6 PCBP1 NT5C2 GAB2 MIDN FOXP1 FRMD8 TBC1D14 HOMER2 MTCH2 WWC3 DAD1 RAB40AL ZMIZ1 STAT3 RCBTB1 KLF13 GNAI2 SLCO4A1 GPR174 ARHGAP25 MCTP2 FGF6 BCKDHA TLE3 NCOR2 CHD2 TSPAN15 POU2F1 SPTBN1 VCPKMT VSIR CASS4 ZNF217 PIEZO1 BICRAL ACTN4 TAL1 MMP25 BPNT2 RGL4 INSIG1 TMEM65 IL17RB FCHSD2 SAMSN1 TARBP1 BHLHE40 PTTG1IP NSMCE1 TOM1L2 MACROH2A1 STK10 STK26 ITGAL ORAI1 STK40 PDLIM1 TUSC1 CAP1 SLC16A3 SUDS3 MIDEAS H4C8 CHST11 HDAC7 SPRING1 LY86 IRF2BP2 ARHGAP22 RUNX1 LAT2 TBC1D2B ARSB LST1 ACTG1 CYSLTR1 RPL12 HES1 DDIT4 ZNRF1 NBAS UBALD2 UBXN11 RHEX IL4R CYRIA RAC2 PIK3CB PXK ELMOD3 PWWP2B ANKS1A SMAD6 DENND2D DYRK1A TBL1X CD8B2 CPOX RHOH SLC23A1 CISH HACD4 RELL1 SLC2A3 PDK1 ANGPT1 AHRR AUH RPS14 PLCG2 ADCY7 LCP1 ARHGEF1 DPYSL2 QTGAL PLEKHA2 GMNN INPP5A BCOR CD34 ETS2 ZC3H4 TMSB4X HGF TMBIM1 MRPS6 CABIN1 LMO2 NFE2 GRB2 LIPC VSIG4 ADGRA2 ELF4 PRMT2IP PCYT1A SLC7A5 SIPA1L3 AQR SEMA4D WT1 SPN IKZF2 RAMP1 TXNIP POU3F3 ATP2A3 TEC CEACAM21 ZNF710 LSM3 IFITM3 ST3GAL2 VAV1 PRKCB LCTL DENND4A ZC3HAV1 IGF2BP3 NDUFV2 CKLF FOXN3 DOK1 TBC1D22A RESF1 CLEC2B MEF2C NFATC3 PPP1CB LITAF SLC15A2 ARRDC2 CHD4 ABCA9 PTPRC BAALC PPP1R9B RAB11FIP1 NDUFS2 FBRSL1 TNFRSF1B SPI1 PRDX5 CAB39 SH2B3 PDE7A TARP FBXL18 LY6E PTMS PTP4A2 RSAD2 INPP5D TOMM20 ETV6 CHD7 MACF1 PEX14 COMMD7 FOXJ3 MTMR12 ARHGEF2 TFRC CYB5B TMEM201 PTPN7 PHYKPL KIF2C CTSD INTS1 CXXC5 ATXN10 FAM78A ID2 NEGR1 ZBTB7B CUX1 MATR3 SIGLEC12 MDFIC GNA15 FLI1 ARHGAP15 ATP6V1B2 CTSB RUNX3 NOL4L ST3GAL1 RCSD1 PDE4D ARHGEF3 ITGA4 ZFAT PDE4B HDAC5 CASP10 STRBP CD69 GPC6 NR3C1 ZEB2 EMP3 SDCCAG8 TSC22D3 FNDC3B UBOX5 MOB3A ARID5B GSE1 SLC39A10 STK11 APBB2 PHF20L1 BCL2 SSH2 DYNLT3 SLC1A4 LRRFIP1 ABHD16B OSTC SUCNR1 ASH2L STON2 BCL9L PHF19 XXYLT1 CRADD STING1 TAF8 ARRB1 NRROS TUBGCP2 TGFB1 DEPTOR AHNAK CLEC16A RREB1 TPST2 RAP1GAP2 PNRC2 MAGIX JMJD1C MYB LSM4 MLC1 VPS26C PYCR3 CSMD3 SMAD2 BCL11A TTC7A B3GNT2 PLCH1 RHOF ATP8B4 UXS1 FANCL SLC5A3 FAM217B AMN1 SERPINB1 ANGPT2 DENND3 PPCDC ABCC1 BCL3 NCOA4 MAML3 GCNT1 PEAK3 SPTLC2 ZBED4 DLX4 TPSAB1 SMYD3 ZNF516 IKZF1 ZNF521 RPTOR BRCA2 MEX3B PLEKHO2 NKD2 SEPTIN6 MYH9 MAPKAPK3 BMF BCL2L1 EVL RBM17 CD164 CELF2 FKBP5 BIK PPTC7 TGIF1 GDF15 GLIPR1 AMZ1 RAB8A PIK3C2B

Column: EMS118440-supplement-Supplementary_tables.xlsx-Supplementary_Table_2-Unnamed_5
Caption: generate eight endogenously tagged, degradation-sensitive Mediator alleles in near-haploid human KBM7 cells (Fig. 1a, **Supplementary Table 1**)
Genes (283): MBD3 H4C4 MYC HNRNPF RCOR1 SAE1 HS3ST1 NIBAN2 PER1 GTPBP3 SCD MPRIP ANXA11 OSBP PCDH7 EPHA2 PTP4A2 JUNB SNU13 H4C11 SEC14L1 DYNC2I2 CUEDC1 ADORA2B SCG2 MEF2D GPRC5A NTSR1 MCRS1 RCC1 ERRFI1 AREG TRIM7 UBC SOX9 ARHGAP18 PLEKHG6 HAS3 DAGLB TXNRD1 ODAD2 ITGB4 ONECUT3 S100A4 CLIP2 KRT18 RAD51C SLC16A5 ZMYND8 GATAD2A DNAJB12 CYB5B SACK1H CRIP1 ATP9A ITGA3 WSB1 LTBP3 SPRY4 AP4S1 WBP2 SCYL1 SLC3A2 SLC1A4 MKNK2 GPX4 FLYWCH1 IPO7 GADD45B MBNL2 GJC1 SET GNAI2 MAFF HMGA2 LTBP4 USP36 RHOF HAPSTR1 PRKAR1A KIF2C TMEM198 RPL23 TRAFD1 VCL TRNP1 EEF1A1 ISG15 NT5C2 PALLD IRF2BP2 CENPV ARID3A TMEM120B ALDH3B1 HNRNPM WASF2 PLIN3 MYO1C ZNF217 CYP24A1 TRIB3 TCF7L2 TRAPPC9 TTC38 SPRING1 CRCP ZNF778 DNAJB1 TRIB1 DUSP5 SNRNP40 IRF2BPL CNN2 TLCD1 CBX4 AHNAK2 YWHAG EIF4H H2AC12 AP1S1 SSTR5 IRS1 STK39 ERCC1 MKLN1 TMSB10 CTR9 KANK3 SP1 PPP3CA MTUS1 CCDC57 BCL9L BCL2L1 BAHCC1 JPT1 ELFN2 SREBF1 KRR1 SFN C1orf159 ATG12 IGF2BP2 MED29 KRT80 NF2 BBC3 LMTK3 DDX47 CYP4F11 ACTB ARHGEF18 CTDSP1 IER5L DNAJB6 DDIT4 LIF SMG9 BCL2L13 ABCC3 ZBTB2 SOCS3 EZR VCPKMT IER2 MPP7 ARMH3 PIP5KL1 NTMT1 CDC42EP4 CARM1 FOSL1 PCBP1 BLID KLHDC4 GLG1 GTF2IRD1 TRIOBP ANXA2 YWHAE PTRH2 PKM SMURF2 ABCC2 HSPB1 SLC25A25 ARF6 BCOR MRPL4 UHRF1 CAPG B3GNT3 PHLDA1 PTMA SPHK2 SPAG9 RPL13A NSMCE2 DCAF15 MED13L PARD6B GDF15 CAV2 DOT1L H1-2 ID1 CSNK1D CAMK2G B4GALT5 KSR2 TGIF1 KDM6B CLDN4 TPM4 MFAP2 SPSB2 PAK4 MTHFD1L SMARCC1 ABHD10 ACTG1 COPZ1 ZNF200 LMNA ELF3 LDLR TRAPPC3 CPOX LIMA1 JUND ANGPT2 PITPNC1 CAB39 SOCS6 SSBP4 MLXIPL CFAP97 MRPS22 INF2 SLC27A1 ARHGAP12 PRR36 RHPN2 NOP53 SPECC1L PPP1R16A AMN1 SPEN DNMBP CHD2 TXN2 F2RL1 HDAC4 SCNN1A SYTL3 AZIN1 MNT ITPRIPL2 VPS37B POLR3GL HMOX1 TUBD1 NXN AURKB EEF2 DIP2B AP1S3 SERTAD1 CAPN2 ID3 SMAD3 TLCD2 PDP1 MYOF BAZ1B CLIP1 CTNND1 ACTN4 LIPH DCBLD2 ENO1 CIC

Column: EMS118440-supplement-Supplementary_tables.xlsx-Supplementary_Table_2-Unnamed_6
Caption: generate eight endogenously tagged, degradation-sensitive Mediator alleles in near-haploid human KBM7 cells (Fig. 1a, **Supplementary Table 1**)
Genes (290): PCBP1 DNMBP CHD2 PTP4A2 DIP2B VPS37B CAV2 SMG9 SET LTBP3 GTPBP3 MBNL2 NTSR1 TRIOBP SLC3A2 AP1S3 SPRING1 ITPRIPL2 USP36 TRIM7 ELFN2 LMTK3 H2AC12 KRR1 TLCD2 DCAF15 UBC SYTL3 TXN2 S100A4 SLC1A4 LTBP4 CDC42EP4 KLHDC4 STK39 CARM1 SSTR5 DYNC2I2 ID1 KANK3 AMN1 SACK1H ONECUT3 INF2 LMNA GLG1 SPRY4 GPRC5A GATAD2A CTNND1 SMURF2 CCDC57 ALDH3B1 ARHGAP12 MED13L ABHD10 MYOF MEF2D RHPN2 CLDN4 ERRFI1 CAPN2 MPRIP ZNF217 DNAJB12 DAGLB KRT23 IRS1 GNAI2 BMERB1 TMSB10 SCNN1A AP1S1 HDAC4 MYO1C NXN ACTB GJC1 BCL2L1 GPX4 KIF2C F2RL1 PCDH7 SCYL1 DCBLD2 IRF2BP2 PDP1 SCD CBX4 MYC KDM6B MCRS1 TUBD1 CTR9 HNRNPM ELF3 CUEDC1 SPHK2 LDLR POLR3GL ACTG1 ISG15 LIF IGF2BP2 BCOR SPECC1L CENPV PER1 DOT1L BAHCC1 ODAD2 EIF4H VCPKMT PRR36 AZIN1 C1orf159 PLIN3 ATP9A PTMA SCG2 CLIP2 ANXA11 SOCS3 LIMA1 RCOR1 SEC14L1 MRPL4 ANGPT2 GLIS2 NOP53 ITGA3 ID3 ORAI1 WASF2 ARHGAP18 GDF15 CYP4F11 RAD51C CPOX CNN2 MAFF CYB5B MTUS1 MFAP2 RCC1 H4C11 CYP24A1 SMARCC1 SLC25A25 TCF7L2 BCL2L13 KRT18 MRPS22 SLC16A5 ABCC3 ACTN4 GADD45B COPZ1 SSBP4 IPO7 SPAG9 PKM AREG RPL13A TMEM198 SPEN JUNB SFN MED29 SAE1 SOX9 PRKAR1A VCL HMOX1 SP1 IER2 JPT1 YWHAG SPSB2 CLIP1 DNAJB1 CTDSP1 AURKB TRAPPC3 SREBF1 TRNP1 DDIT4 HAS3 HSPA1B FOSL1 ANXA2 CAB39 H1-2 MKNK2 SNRNP40 SERTAD1 NSMCE2 RHOF NF2 IER5L B4GALT5 MBD3 MKLN1 SNU13 FLYWCH1 ARHGEF18 ITGB4 ARID3A PHLDA1 BAZ1B TMEM120B MLXIPL HSPB1 JUND NTMT1 SMAD3 TRAFD1 IER3 EPHA2 PITPNC1 PPP1R16A DDX47 MTHFD1L TTC38 HS3ST1 AHNAK2 KSR2 YWHAE CAPG EZR CRCP TRIB3 BBC3 PPP3CA ZNF200 B3GNT3 NIBAN2 WBP2 SLC27A1 TLCD1 TGIF1 RPL23 OSBP PTRH2 PARD6B BLID ADORA2B TXNRD1 ZMYND8 CIC DUSP5 CSNK1D WSB1 HAPSTR1 GTF2IRD1 PAK4 LIPH EEF1A1 EEF2 ZNF778 BCL9L MPP7 PLEKHG6 ZBTB2 ABCC2 UHRF1 PIP5KL1 DNAJB6 DDR1 KRT80 ERCC1 TRIB1 TRAPPC9 TPM4 NT5C2 ARMH3 ATG12 CAMK2G PALLD ENO1 CRIP1 MNT ARF6 H4C4 HNRNPF AP4S1 HMGA2 IRF2BPL SOCS6 CFAP97
